Paper: PMC9145079
Source: Rummagene, which extracts columns of genes from supplementary tables. Genes are given as human symbols even where the study used another organism, and not in the table's order.

Column: plants-11-01348.nxml--Gene_Name
Caption: using the TCMSP database. We found that 53 compounds were associated with GI diseases (**Table 2**)  Compounds and targets related to gastrointestinal (GI) diseasePTGS2HSP90AA1GI motility disorder 1Adenomatous polyposisColorectal cancerPeutz–Jeghers syndromePPARGALOX5GI motility disorder 1FOSGastrointestinal stromal tumors (GIST)GI motility disorder 1DiarrheaGI motility disorder 1Adenomatous polyposisColorectal cancer Peutz–Jeghers syndromeChemotherapy-induced nausea and vomitingDiarrheaIrritable bowel syndromePostoperative nausea and vomitingGI motility disorder 1Diarrhea Opioid-induced bowel dysfunctionSLC6A4CA2GI motility disorder 1DiarrheaOpioid-induced bowel dysfunctionCrohn’s disease, unspecifiedInflammatory bowel diseasePancreatic cancerUlcerative colitisNOS1MMP12ACHEColon cancerLTA4HIL6AMY2AColorectal cancerOesophageal cancerCrohn’s disease, unspecifiedGastrointestinal ulcersUlcerative colitisTNFCrohn’s disease, unspecifiedACTBNOS3CCKMPOCrohn’s disease, unspecifiedInflammatory bowel diseasePancreatic CancerUlcerative colitisIL10
Genes (19): PTGS2, ACHE, MMP12, PPARG, CCK, NOS1, ALOX5, MPO, ACTB, IL6, NOS3, HSP90AA1, LTA4H, CA2, IL10, TNF, AMY2A, SLC6A4, FOS
